Paper: PMC3809568
Source: Rummagene, which extracts columns of genes from supplementary tables. Genes are given as human symbols even where the study used another organism, and not in the table's order.

Column: fphys-04-00303.nxml--Candidate_gene
Caption: These **1**  Candidate models selected for experimental validationWNT3CXCL12FUT8CD99CXCR7EPHB2EPHB3MAP7D1NEDD9PLXNA2ADRA2CIL11JUNNRIP1FRAT2
Genes (15): ACKR3, ADRA2C, CD99, CXCL12, EPHB2, EPHB3, FRAT2, FUT8, IL11, JUN, MAP7D1, NEDD9, NRIP1, PLXNA2, WNT3

Column: DataSheet3.XLSX-S3_Venn_diagram_lists-expressed_only_in_-FGF
Caption: and +IL-11 (Figure 6). Amongst the common expressed genes were also pluripotency markers like OCT**3**  The lists of the distinct Venn diagram compartments  Click here for additional data file
Genes (184): ABR, ADAM11, ADCK5, ADI1, AGO4, AKAP4, ALOX15, ANAPC2, ANKRD36B, AP5Z1, APBA2, APTX, ARFRP1, ARHGEF7, ARMC5, ASIC3, ATP7A, B3GNT8, BCL2, BIN3, BLTP2, BMP1, BMP4, CA10, CACNG3, CALCOCO1, CALCR, CAMK2D, CAPN9, CASZ1, CCDC33, CD40, CD74, CLCN2, CLDN5, CLN8, CNTROB, COL11A2, COL20A1, COL27A1, COLQ, CTSC, DGKA, DNAJB14, DNAJB5, DNASE1, DPF1, EFCC1, ELMO3, ELMOD3, ENHO, EPHA3, F11R, FAM53A, FBH1, FCGBP, FGA, FGB, FGF17, FLNA, FREM1, GALNT3, GARNL3, GAS2L1, GATA5, GLI4, GNAO1, GNAT1, GOLGA8A, GREB1L, GTPBP1, HMBOX1, HSD17B1, HYI, IKZF2, IL18BP, INPP5F, IPPK, IQCN, ITGA3, KCND1, KCNN3, KCNQ3, KEAP1, KLK2, KNL1, KRTAP21-1, KRTAP21-2, LAT, LEAP2, LIMS2, LIN37, LONP2, LRP2, LTB4R, MADD, MAFG, MAMDC4, MAPK11, MAPK15, MAST1, MDGA1, MEOX1, MGAT5B, MICALL2, MINK1, MKKS, MLXIPL, MSR1, MTCL1, MTTP, MYBPC1, MYOM1, NAPEPLD, NBN, NEK11, NOXA1, NT5DC3, NTRK3, OPA1, OPRK1, PAK6, PAMR1, PBXIP1, PCDHGB6, PELI3, PIK3R3, PILRA, PLA2G10, PLCD3, PLEKHB2, PPIL6, PPM1B, PTPN5, QRICH1, RASAL2, RHBDL1, RHOBTB2, ROPN1, ROPN1B, SAMD11, SELENON, SESN2, SFI1, SIK2, SIPA1L3, SLC9A5, SLCO1A2, SMC2, SPINK2, SPINK5, SPR, SPTBN2, SRRM4, STARD5, SULT1A3, SYNE2, TAGLN, TBC1D5, TBXT, TEAD3, TEKT2, TGIF1, THAP9, TMEM207, TNFAIP8, TNFSF4, TNS2, TPP2, TRPV4, TTC13, UACA, UBXN8, UGT3A1, VPS13A, ZBTB20, ZDHHC23, ZKSCAN5, ZNF451, ZNF493, ZNF641, ZNF687, ZNF71, ZSCAN29

Column: DataSheet3.XLSX-S3_Venn_diagram_lists-expressed_only_in_FGF
Caption: and +IL-11 (Figure 6). Amongst the common expressed genes were also pluripotency markers like OCT**3**  The lists of the distinct Venn diagram compartments  Click here for additional data file
Genes (210): ABTB2, ACAP1, ACOX1, ADA2, AGER, AHSP, AKAP3, ANO1, AOX1, AP3B2, AP4S1, APLN, APOBEC3B, ARRDC2, ASB11, ATOH8, ATP2B1, ATP6V1C1, ATP7B, BANP, BBS9, BTN3A2, C1QL4, CACNG7, CALN1, CAPN11, CASP8, CCDC85B, CD2, CD68, CD86, CDC42, CDKN1A, CDKN2D, CH25H, CHAC1, CHRNA1, CLCC1, CLDN14, CNIH3, CNOT6L, CNTNAP3, COTL1, CPNE4, CRH, CTHRC1, CUL4A, CXCL5, DCAF12L1, DCAF13, DDB2, DEAF1, DEF6, DIO3, DOCK9, DPP6, EBI3, ECHDC3, EGLN2, EHMT2, ELAVL2, EMX1, EPB41L1, ERBB2, EVC, EXO1, EXOG, FABP3, FABP6, FAS, FBP1, FBXL16, FBXL17, FBXO24, FBXW7, FKBP8, FOSL1, GABRA5, GAL3ST4, GALE, GALNT17, GFM2, GGT1, GJA4, GNA14, GNRH2, GPNMB, GREB1, GSTZ1, HBA2, HCLS1, HRK, HS3ST1, HSPA12B, ICAM4, IFI44, IFI44L, IL17RD, IL1RAP, IL5RA, ILDR1, ILK, IRAK1BP1, IRAK2, ITPR1, ITPR2, JAG2, KAZALD1, KCND2, KIF6, LGALS14, LHX1, LHX8, LIFR, LMO3, LMTK2, LOXL4, LPL, LSP1, MACF1, MAPK10, MEIS2, MGAT5, MGLL, MMP1, MXI1, NEK10, NEURL2, NFATC1, NKAIN3, NMNAT3, NOL3, NOX1, NTN4, NTNG1, NUDT13, OLFM2, OR2A1, OSBP2, OSMR, PAFAH1B2, PAPOLG, PAX8, POMC, PPARD, PPEF1, PPP1R16B, PPP1R1B, PTGS2, PTHLH, PVALB, RARA, RBMS1, REEP3, REPS2, RFLNB, RGS12, RIMKLA, RIN1, RNF216, RPGR, RUNX1, SAMD4A, SCARF2, SEC24B, SGPP1, SIX1, SLC38A5, SLC4A3, SLC7A14, SLC7A8, SLCO3A1, SLCO4A1, SLITRK1, SMURF1, SNCG, SOCS7, SORBS2, SOX18, SPAG4, SPARCL1, SPMIP8, SRPX2, STAU1, STEAP2, STXBP1, TBX3, TIMP4, TMEM100, TNFAIP2, TNFRSF10A, TNFRSF6B, TNFSF12, TNIK, TOR2A, TRIOBP, TRPV2, UBXN11, UFL1, UTF1, VCX, VCX3B, VPS13B, VWA1, ZDHHC22, ZFAT, ZFYVE9, ZNF200, ZNF385D, ZNF599

Column: DataSheet3.XLSX-S3_Venn_diagram_lists-expressed_only_in_IL-11
Caption: and +IL-11 (Figure 6). Amongst the common expressed genes were also pluripotency markers like OCT**3**  The lists of the distinct Venn diagram compartments  Click here for additional data file
Genes (112): ABL2, ACTN2, ADAM33, ADAMTSL4, ADAP2, AFF2, ALDH3B2, ALOX15B, ANKRD36, ATRN, BDH1, BRWD1, CAND2, CD79A, CHKB, CLIP4, CLTA, CLXN, DLK2, DPY19L2, ECE2, EPC2, FANCF, FARP2, FBXL7, FECH, GABBR2, GALNT14, GPBAR1, GPR161, GPR162, GSK3A, GSTM3, GTF2A1, GTPBP10, GZMH, HAS2, HES2, HIF3A, HM13, IRAK4, ITGA1, ITSN1, JUNB, KALRN, L3MBTL1, LGALS13, LNPEP, MAP1B, MAP3K8, MCM9, MEST, METTL1, MRAS, MRC2, MYADM, MYL4, MYO1C, MYO1E, NECAB3, NIN, NUMBL, OAZ3, OR2A5, ORM1, PCDH8, PDE4B, PFDN4, PFN2, PHACTR1, PHTF2, PILRB, PMS2, PPFIBP1, PPP2R3A, PRKCZ, PTPN14, RABIF, RANBP2, RBMS3, REST, RFX5, RNF41, RUNX1T1, RXRG, SIRT3, SLC1A4, SLC6A9, SP3, STX16, SULT2B1, SYNC, SYTL2, TAC1, TERF1, TMPRSS4, TNFRSF19, TOR1AIP2, TRAF6, TUBGCP6, ULK1, UPK3B, USP26, USP6NL, WASF1, WDR5B, WWOX, ZBTB6, ZDHHC11, ZFP1, ZNF566, ZNF611

Column: DataSheet3.XLSX-S3_Venn_diagram_lists-expressed_in_-FGF_FGF
Caption: and +IL-11 (Figure 6). Amongst the common expressed genes were also pluripotency markers like OCT**3**  The lists of the distinct Venn diagram compartments  Click here for additional data file
Genes (131): ABCB9, ACADS, ADORA2A, ADRA2B, ADSS1, AGMAT, AIFM1, APOBEC3C, ASB6, ASCC3, ATXN10, B3GALT4, BCL3, BRD4, BUB3, C1QTNF4, CAPN12, CARMIL2, CBLC, CCNG1, CD59, CES3, CFD, COPS8, CORO2B, CRMP1, CTU1, CYP26A1, DAZAP1, DBP, DDR1, DDX59, DKK4, DLC1, DOCK2, DYRK1A, DYRK2, EAF2, ENG, EPB41, EPCAM, ESPN, FBXL5, FPGS, FTSJ1, G6PD, GAREM1, GCNA, GRB7, GRIK5, GSTT2, HNMT, HOXD3, HRC, HSD11B2, HSD17B6, HTR7, IGHMBP2, IMPDH1, ITPKC, JPH4, KCNE5, KCNS1, LAMC2, LARGE2, LCAT, LCN15, LDLRAP1, LIMS1, LSM6, MAPK12, MBOAT2, MCOLN2, MDN1, MPG, MSL3, NAAA, NCAM1, NKIRAS2, PAK1IP1, PCSK6, PDE7A, PEX11A, PHKA1, PHYHD1, PLLP, POLL, PPP2R5B, PRSS12, PRX, PSMD4, PXN, RAB37, RASD2, RECQL5, RELB, RHOBTB1, RHPN1, ROM1, SCYL3, SGK3, SH2D1A, SLC23A1, SLC25A18, SLC25A24, SMTN, SMYD5, SNX14, SPTBN4, SREBF1, SRGAP2, SS18L1, STOML1, SYNGR3, TAF1C, TIPE1, TIRAP, TLE5, TM4SF18, TMEM52, TNFSF15, TONSL, TPD52L1, TRAF3IP2, TSLIG3C, TWF1, UBA7, UNC5B, UTRN, ZNF397, ZNF574

Column: DataSheet3.XLSX-S3_Venn_diagram_lists-expressed_in_-FGF_IL-11
Caption: and +IL-11 (Figure 6). Amongst the common expressed genes were also pluripotency markers like OCT**3**  The lists of the distinct Venn diagram compartments  Click here for additional data file
Genes (265): A4GALT, ABCC11, ABCC8, ABCG4, ACP3, ADCY7, ADCYAP1, ADHFE1, AIRE, ALG8, AMER2, ANO9, APOC3, ARL4C, ATP9B, BAG5, BARHL1, BCORL1, BIK, BNC1, BTBD9, CAB39L, CABP7, CAMK2B, CBLN2, CBX8, CC2D1B, CCDC191, CCDC34, CDH15, CELF3, CGGBP1, CLK4, CLSTN2, CLSTN3, COG3, COL9A3, CPXM2, CREB3, CTLA4, CTNNA2, CYP46A1, DACH1, DCLRE1B, DDX49, DGKB, DLX3, DMBX1, DNAAF11, DNAH2, DOCK3, DUSP8, EEIG1, EGLN3, ELK4, ELMOD1, ENSA, ENTPD7, ERMAP, ESPNL, ETV3, EXOC6, EYA4, FAHD1, FAIM, FBXL13, FBXO10, FCHO2, FGF8, FGF9, FIBCD1, FIGN, FOXD3, FRAT1, FZD1, GAST, GATA3, GGA1, GHR, GLDN, GNAS, GNB3, GPX2, GRB14, GRHL2, GRP, GSTA2, H4C14, HAPLN1, HBE1, HDC, HECA, HELQ, HEXD, HHAT, HIP1R, HPGD, HPN, HYAL2, IL1RAPL1, IL2RB, INSC, IRX5, JDP2, KCNA5, KCNH2, KCNJ13, KCNK10, KCTD17, KEL, KIAA0513, KIAA1586, KIRREL2, KNDC1, KRT17, KRT7, LAG3, LCLAT1, LHX5, LIN7A, LIX1, LMX1A, LRRC3, LRRC3B, LRRC4C, LRRTM1, MAFF, MAP3K2, MAP4, MASP1, MATCAP2, MBNL1, MESP1, MFAP5, MINAR1, MLF1, MMP24, MON1A, MRGPRF, MRTFB, MSX2, MTRF1, MUSTN1, MYO3B, NCAN, NCKAP5, NCOA3, NDP, NDUFC2, NEDD4, NEUROG2, NFIA, NME5, NNT, NPAS4, NPL, NPTN, NPY, NRTN, NRXN1, NSG2, OLFM3, OLIG3, PAX3, PBX4, PCDHB9, PCDHGC3, PDE1B, PDYN, PDZRN3, PGM5, PHOX2B, PLA2G12B, PLCE1, PLD5, POFUT1, POMT1, POU4F1, POU4F2, PPP1R12C, PRG2, PRKAG2, PTCHD1, RAB26, RAB36, RAB7B, RAB9B, RARRES1, RASA1, RASL10B, RDH5, REG1A, RERG, REV3L, RIMS2, RNASEL, RNF217, RSPO1, RSPO2, RTN1, RUSC2, RYR1, SCN4B, SCP2, SCUBE3, SEMA3C, SEMA5A, SEZ6, SH3KBP1, SH3RF2, SHF, SLC17A6, SLIT1, SLIT3, SLITRK3, SLN, SMG6, SMOC1, SNRNP70, SORBS3, SP110, SP8, SPSB4, STAMBP, SULT4A1, SYK, SYNGR1, SYNJ1, SYT17, SYTL4, TACC2, TCF21, TCP10L, TENT5C, TEX261, TGFB3, TGFBRAP1, TKTL1, TMOD1, TPK1, TRADD, TRIM51, TSPAN15, TTC29, TTLL7, TULP4, TXNL4A, UPP1, WHRN, WIPF1, WNT1, WNT10B, WNT4, XKR4, YAF2, ZC4H2, ZNF184, ZNF235, ZNF280A, ZNF350, ZNF385A, ZNF385B, ZNF557, ZNF707, ZNHIT3

Column: DataSheet3.XLSX-S3_Venn_diagram_lists-expressed_in_FGF_IL-11
Caption: and +IL-11 (Figure 6). Amongst the common expressed genes were also pluripotency markers like OCT**3**  The lists of the distinct Venn diagram compartments  Click here for additional data file
Genes (103): ADAMTS4, ADD2, AKAP7, AKT3, ARHGEF4, ASTE1, ATAD3B, ATCAY, B4GALT6, BAALC, BCAP29, CBFA2T2, CD34, CDC42EP3, CDH24, CEP76, CHN2, CLDN10, COL4A6, COP1, CPEB2, CPZ, CRELD1, CS, CTNNB1, DEFB131A, DGKH, DLG5, DMPK, EHMT1, EPHA8, ERAP1, FGF12, FNDC3A, GCNT2, GTF2IRD1, H2AJ, H2AZ2, ICOSLG, ING3, JADE3, JRKL, KCTD2, KDM2B, KLK6, LRAT, LTB, MAGED4, MCAT, MEN1, MGARP, MRPL27, NBPF3, NFATC2IP, NFKBIZ, NID1, OSCAR, P2RY6, PATJ, PCDH20, PDGFA, PIGL, PIM3, PML, PPP4R4, PRKAR1A, PRR5, PTPRA, PTPRE, RAB11FIP1, RERE, RGS7, RHOJ, RNF125, RPP38, RREB1, RTEL1, RTN3, SAA1, SAMD3, SCRN3, SDC1, SLC25A25, SOCS4, SPRED3, SSPN, SULT1C2, SUOX, SYNJ2, TEX15, TMEM154, TRAPPC10, TRIM6, TSC1, UBE2R2, UBR1, UBTF, WIPF2, ZBTB41, ZNF2, ZNF266, ZNF688, ZNF706
